Paper: PMC10827559
Gene lists read by software from the paper's tables and supplementary files (Rummagene). Names were converted to human gene symbols, whatever the organism studied; row order is not kept.

Column: mmc2.xlsx-Table_S3-Unnamed_2
Genes (5): MICB, VAC14, COPZ1, STK39, CAB39L

Column: mmc2.xlsx-Table_S5-Unnamed_1
Genes (96): IKZF1, ZMYM5, TCF7L2, MTNAP1, XAF1, SP110, EIF2AK2, CMTM1, HPS5, HSPA1A, PREPL, HGF, ENTPD1, ZNF438, ZNF606, STAT1, TMEM176B, UEVLD, PNPLA8, OAS1, COPS7B, GGCT, CCM2, TMEM177, OLFM4, SERPINB10, S1PR3, RABEPK, BACH1, CTSB, SCFD1, ZNF366, NEURL3, VGLL4, UNKL, LILRA1, TNFRSF8, COQ6, SLC12A9, SP140, OAS2, PAX5, LPCAT2, ERAP2, WARS1, CCR3, PRMT2, CALHM6, PTGES2, MAK, TTC1, PLEKHB2, GCSAM, MTHFSD, CASP5, CPSF7, GATA2, LILRB1, CX3CR1, GIMAP8, SMPDL3A, PTPA, PRICKLE1, BPNT1, CD14, ATG13, IFI44L, PTER, STAG2, VPS33B, EPHB2, IL15RA, EPS8, POLR2H, ISY1-RAB43, RGS13, NLRC4, CLCN4, DRC7, HSPA1B, FAM177A1, CDADC1, PPCS, AK6, GTF2H3, MX1, OAS3, GIGYF2, DAPK1, MRE11, TNFSF10, GSTM4, SASH1, SDCCAG8, RBBP5, SAMD9L

Column: mmc2.xlsx-Table_S7-Table_S7_Top_10_hub_genes_identified_by_each_Cytohubba_algorithms_MNC_DMNC_and_MCC
Genes (11): OAS1, MX1, XAF1, SP110, IFI44L, OAS2, MCC, OAS3, STAT1, SAMD9L, EIF2AK2

Column: mmc2.xlsx-Table_S7-Unnamed_1
Genes (10): XAF1, IFI44L, OAS1, STAT1, EIF2AK2, SP110, OAS2, OAS3, TNFSF10, SAMD9L

Column: mmc2.xlsx-Table_S7-Unnamed_2; mmc2.xlsx-Table_S9-Unnamed_1
Genes (10): STAT1, OAS3, OAS1, SP110, OAS2, MX1, EIF2AK2, SAMD9L, XAF1, IFI44L
